Paper: PMC11251189
Gene lists read by software from the paper's tables and supplementary files (Rummagene). Names were converted to human gene symbols, whatever the organism studied; row order is not kept.

Column: 41467_2024_50283_MOESM1_ESM.pdf-9-Unnamed_0
Genes (10): CCR4, CD19, CD207, CD68, CXCR4, GATA3, IL13, ITGAX, PLA2G2A, SDC1
